Paper: PMC5725088
Source: Rummagene, which extracts columns of genes from supplementary tables. Genes are given as human symbols even where the study used another organism, and not in the table's order.

Column: oncotarget-08-99237.nxml--A
Caption: EZH2, CD79B, and MYD88 to be mutated in greater than 10% of samples (Table **1A**)  A. Primary vs RR mutation frequency B. by amino acid change. B. Primary vs RR mutation frequency B. by amino acid changeGene SymbolMYD88EZH2TP53CARD11P1M1PIM1CD798CREBBPBCL2
Genes (12): MYD88 BCL6 B2M MALT1 CARD11 EP300 MYC BTK EZH2 TP53 CREBBP JAK1

Column: oncotarget-08-99237.nxml--Unnamed_3
Genes (7): TP53 CARD11 BCL2 EZH2 MYD88 CREBBP PIM1
